Paper: PMC2913394
Gene lists read by software from the paper's tables and supplementary files (Rummagene). Names were converted to human gene symbols, whatever the organism studied; row order is not kept.

Column: msb201029.pdf-6-Unnamed_14
Genes (6): CAMK2B, PRKD1, RHO, AKT1, MAP2K7, ATM
